Paper: PMC3773414
Source: Rummagene, which extracts columns of genes from supplementary tables. Genes are given as human symbols even where the study used another organism, and not in the table's order.

Column: BMRI2013-715465.nxml--Cytokine
Caption: GOH better rescued cytokines' levels with respect to Typ in all the tested samples (**Table 3**)  Levels of cytokines tested in the LPS, LPS + GOH, and LPS + Typ treated MKD patients' monocytes, both at 37°C and 40°C37°CLPSIL-1βIL-1raIL-2IL-4IL-6IL-9IL-12(p70)IL-15IL-17EotaxinFGF-basicIFN-γIP-10MIP-1αPDGF-BBVEGF
Genes (11): CXCL10 IL15 IL17A IL1B IL1RN IL2 IL4 IL6 IL9 IRF6 VEGFA
